Paper: PMC11418019
Gene lists read by software from the paper's tables and supplementary files (Rummagene). Names were converted to human gene symbols, whatever the organism studied; row order is not kept.

Column: Table1.DOCX-1-Strain_Analyte
Genes (10): IL18 IL17A IL6 IL10 VEGFA IL5 IL13 IL2 IL4 IL7
